Paper: PMC10027470
Source: Rummagene, which extracts columns of genes from supplementary tables. Genes are given as human symbols even where the study used another organism, and not in the table's order.

Column: main.nxml--Unnamed_0
Caption: both 30 min and 24 h post-exercise in Veterans with GWI compared to CON. **Table 3**  Group comparisons of gene expression between Veterans with Gulf War illness (GWI; n = 37) and healthy control Veterans (CON; n = 25)PreMean (SD)ACTBaADRB2ASIC3CD14COMTaIL-6IL-10LTANR3C1P2X4P2X5TLR4aTRPV1
Genes (10): TRPV1, LTA, NR3C1, P2RX4, CD14, IL6, P2RX5, ASIC3, ADRB2, IL10

Column: mmc1.docx-2-Variable
Caption: Multimedia component 1
Genes (15): NR3C1, IPO8, ACTB, LTA, COMT, ADRB2, IL10, ASIC3, P2RX4, CD14, PSMB6, P2RX5, TRPV1, TLR4, IL6

Column: mmc1.docx-3-Cycle_Threshold_CT_Values
Caption: Multimedia component 1
Genes (16): ACTB, TRPV1, COMT, NR3C1, PSMB6, P2RX5, CD14, LTA, GTF2B, ASIC3, IL6, P2RX4, IL10, ADRB2, IPO8, TLR4

Column: mmc1.docx-4-CDC_VAS_Mediation_Effect_30_Min_Post; mmc1.docx-5-CDC_VAS_Mediation_Effect_24_Hr_Post
Caption: Multimedia component 1
Genes (13): LTA, ACTB, P2RX4, ASIC3, ADRB2, NR3C1, CD14, TRPV1, P2RX5, COMT, IL10, IL6, TLR4
